Paper: PMC5805546
Source: Rummagene, which extracts columns of genes from supplementary tables. Genes are given as human symbols even where the study used another organism, and not in the table's order.

Column: oncotarget-09-7182.nxml--Gene
Caption: 25, small bowel (SB) NET (n = 25) and lung cancers: adenocarcinomas (n = **3**)  Demographics–validation setSampleC1C2C3C4C5C6C7C8C9C10C11C12C13C14C15C16C17C18C19C20C21C22C23C24C25
Genes (47): AKAP8L, ALG9, APLP2, ARAF, ATP6V1H, BNIP3L, BRAF, CCN2, CD59, COMMD9, ENPP4, FAM131A, FZD7, GLT8D1, HDAC9, HSF2, KRAS, LEO1, MORF4L2, NAP1L1, NOL3, NUDT3, OAZ2, PANK2, PHF21A, PKD1, PLD3, PNMA2, PQBP1, RAF1, RNF41, RSF1, RTN2, SMARCD3, SPATA7, SSTR1, SSTR3, SSTR4, SSTR5, TECPR2, TPH1, TRMT112, VPS13C, WDFY3, ZFHX3, ZXDC, ZZZ3

Column: oncotarget-09-7182.nxml--Unnamed_6
Caption: 25, small bowel (SB) NET (n = 25) and lung cancers: adenocarcinomas (n = **3**)  Demographics–validation setSampleC1C2C3C4C5C6C7C8C9C10C11C12C13C14C15C16C17C18C19C20C21C22C23C24C25
Genes (14): BBS9, C12orf57, C2, C3, C4A, C5, C6, C7, C9, NUCLEOLIN, PLAC8, POLR3H, SUPT20H, TBL1XR1
